Paper: PMC4451985
Gene lists read by software from the paper's tables and supplementary files (Rummagene). Names were converted to human gene symbols, whatever the organism studied; row order is not kept.

Column: MI2015-564625.pdf-3-Transcription_factor
Genes (7): SP2, SP1, YY1, SOX10, NFKB1, NFATC2, USF1
